Paper: PMC12674370
Source: Rummagene, which extracts columns of genes from supplementary tables. Genes are given as human symbols even where the study used another organism, and not in the table's order.

Column: LABT_A_2282090_SM4250.xlsx-sample1_sample2_sample3--sample-Gene_1
Genes (178): KREMEN1 CABLES1 ASB4 ABCA3 RHOBTB1 FNDC3B KCNJ5 SPARCL1 LONRF3 MYBPC3 FGL2 EHHADH THSD4 HHLA2 MATN4 MYOM2 HSD11B2 MRC1 ICOSLG RASSF6 RAVER2 GREB1L GRK5 PANX2 AKR1C4 MFHAS1 GPR85 SOX4 HOXB6 AMHR2 GALP MCF2 SPINK6 LRRK1 STAT6 GULP1 SLC25A4 CYP17A1 AK5 NPTX2 SYT10 KIRREL3 SERPINB11 FRMD1 SLC25A21 MARVELD3 CACNA1G HHIP SCHIP1 SERPINE2 COBLL1 PANK3 NELL2 CHST3 MTNR1B TESC SPINK5 FNDC7 MBL2 SCIN RHOBTB3 FAM222A MYPN RGS3 GCLC MAP2 CD86 DAPP1 SLC6A20 RBM47 FOXL1 GLI1 HSD17B3 TNNI3 DNAAF3 NLRP3 GAS1 CC2D2B GSTA1 ABCD2 AGTPBP1 GABRR1 FRS2 ETV1 PIK3C2G ARHGAP30 SLC38A12 GPX3 ALX1 KCNG2 EFNA1 LHCGR BMPR1B SLPI CLMN ICA1 FSHR KCNA1 ADAMTS20 TAFA3 CLU IGFBPL1 STAR SDC1 B3GALT1 ZNF536 RNF152 ME1 AFF2 PARP8 NCMAP TAGLN3 SPTA1 SLC41A1 CCL11 MC3R EPHA3 FST GDNF TEX12 FHIP1A DDIT4L CEND1 RNF213 GLCCI1 DPP10 CLDN10 KIF21A DSP CHAC1 TXLNB ST6GAL1 MAP1A RYR2 CLDN11 PLA2G4E CHSY3 MOCOS SLCO1A2 HOXD10 AKR1C8 CLDN1 CRYGB MYH15 ATOH8 MEPE GARNL3 ARAP2 ARHGAP28 PTCH1 NKAIN1 RGS14 MOBP IL13RA2 DPT TSHZ3 CXCR4 SLC7A3 MADD SYP DOCK4 ADAMTSL1 KIF14 NPR3 GLDN HFM1 OIT3 SPIRE2 PCDH7 CDH6 ACACB PTHLH RNF150 FBXO32 RDH12 ST3GAL4 LRP8 CSRNP3

Column: LABT_A_2282090_SM4247.docx-0-Name
Genes (10): LHCGR FBXO32 CYP17A1 STAR DCN FOXL1 GAPDH TNNI3 DPP10 NELL2
